Paper: PMC10179583
Source: Rummagene, which extracts columns of genes from supplementary tables. Genes are given as human symbols even where the study used another organism, and not in the table's order.

Column: ijms-24-08255.nxml--Genogroups_by_the_Following_Authors
Caption: to the molecular epidemiology of IBDV worldwide. We have summarized their genomic classifications in **Table 1**  Genogroups of IBDV segment AIslam et al. [23]G1G2G3G4G5G6G7A8N/A a
Genes (7): C6orf47 CLIC1 PRB3 GPANK1 SEMA4D BAG6 MSH5
